Paper: PMC10352330 (part 6 of 6)
Source: Rummagene, which extracts columns of genes from supplementary tables. Genes are given as human symbols even where the study used another organism, and not in the table's order.

Column: 41467_2023_Article_39990.pdf-11-Unnamed_1; 41467_2023_Article_39990.pdf-11-Unnamed_2
Genes (5): SHMT1 LDLR PSAT1 SLC1A5 SLC7A5

Column: 41467_2023_39990_MOESM1_ESM.pdf-11-Identified
Caption: higher than randomly selected gene pairs in equal numbers (observed vs. simulated, Supplementary Fig. **1a, b**)  Supplementary Information
Genes (8): INTS10 INTS14 INTS4 INTS5 INTS13 INTS8 INTS11 INTS9
